Paper: PMC8149635
Gene lists read by software from the paper's tables and supplementary files (Rummagene). Names were converted to human gene symbols, whatever the organism studied; row order is not kept.

Column: 41598_2021_90255_MOESM4_ESM.xlsx-Supplementary_data_table_9_-_Va-Final_list_of_informative_variant_calls
Caption: oligos. As concatenated subsequences we use octamers from a library with minimum Levenshtein distance four**1**  Supplementary Information 2
Genes (12): ASXL1 EZH2 IDH1 IDH2 JAK2 KIT LRMDA PTPN11 RAB31 SF3B1 SORCS3 TP53
